Paper: PMC4822037
Gene lists read by software from the paper's tables and supplementary files (Rummagene). Names were converted to human gene symbols, whatever the organism studied; row order is not kept.

Column: ncomms11169-s3.xlsx-Sheet1-Supplementary_Data_2_Median_expression_of_each_angiogenic_factor_in_the_TCGA_ovarian_cancer_dataset
Caption: Supplementary Data 2Median expression of each angiogenic factor in the TCGA ovarian cancer dataset
Genes (65): MMP2, ANGPTL7, CXCL1, ITGB1BP2, ITGAD, EPHA4, VEGFA, MMP9, PDGFRB, FGF2, MMP23B, MMP3, MMP1, LEP, LEPR, MMP11, PTGS2, FGF1, MMP14, MMP20, HIF1A, MMP24, EPHB4, ANGPT1, EPHB2, MMP25, NRP1, MMP26, CCR3, MMP28, ITGB1BP1, CXCR4, EPHA1, ANGPTL2, MMP15, ANGPTL4, EPHB1, MMP7, EPHA2, MMP17, MMP13, CXCL8, MMP12, EPHA10, EFNA1, EPHA3, PLAT, TGFA, CXCL2, ITGA10, MMP21, PTN, FLT4, EPHB3, EPHA6, EFNA5, ITGA2, MMP10, PDGFA, IL6, ITGA7, ITGB3, ANGPTL1, ITGBL1, MMP27
